Gene lists read by software from the paper's tables and supplementary files (Rummagene). Names were converted to human gene symbols, whatever the organism studied; row order is not kept.

Genes (6): BCL2, ELOC, IL6, STEAP3, TP53, ZBTB4
Column: biomolecules-15-00510.nxml-Table_1-Target_Genes

Paper: PMC12024830
